Gene lists read by software from the paper's tables and supplementary files (Rummagene). Names were converted to human gene symbols, whatever the organism studied; row order is not kept.

Genes (31): NONO, SLC25A5, UBA1, GSPT2, UTP14A, MEX3C, UPF3B, RBM3, GNL3L, MECP2, MBNL3, RPGR, NKRF, EIF1AX, DDX3X, RPS4X, FLNA, FAM120C, HTATSF1, PHF6, HNRNPH2, CSTF2, CCDC124, RBMX2, LAS1L, HUWE1, DKC1, RBMX, RBM10, RPL10, FMR1
Column: gb-2014-15-1-r14.nxml--Associated_gene_name
Caption: be only upregulated and hence this group was termed SUR RBPs (Figure 3). Table **1**  Strongly upregulated RNA-binding proteins identified from nine cancers in humans and their cancer relevant referencesCCDC124CSTF2DDX3XDKC1EIF1AXFAM120CFLNAFMR1GNL3LGSPT2HNRNPH2HTATSF1HUWE1LAS1LMBNL3MECP2MEX3CNKRFNONOPHF6RBM10RBM3RBMXRBMX2RPGRRPL10RPS4XSLC25A5UBA1UPF3BUTP14A

Genes (799): SYNE1, NOLC1, NOP16, GRWD1, TUT7, DIAPH1, DYNC1LI1, RPL23A, AKAP8, FSAF1, NIFK, RBM3, RBM4B, IFI16, LSM1, DDX54, RPP30, RBM42, UPF1, UBAP2, GANAB, RPL10, LARP1, AKAP1, SERPINH1, PTCD2, UBAP2L, KHSRP, ADAR, LUC7L3, ZFP36L2, IMMT, TSLIG3A, SAFB, MRPL2, DDX47, RPL5, ZC3H8, PES1, FLYWCH2, HNRNPM, ANKHD1, RIDA, EWSR1, PTCD3, MAP4, MPHOSPH10, SON, WDR43, CPEB2, DDX1, KIF1C, RBPMS, ZFP36L1, RPL22, PARP1, RBMX, MRPL37, RPL8, TUT4, PTPN1, CELF1, R3HDM2, FXR2, HNRNPA2B1, PUS1, FASTKD1, XRN2, CHERP, XRCC5, MRPL11, RBM12B, LSM3, MRPS5, SYF2, MYBBP1A, USP10, PNN, GNL3L, HNRNPUL1, GSPT2, USO1, PA2G4, BST2, PUF60, STRBP, FBL, EIF1AX, R3HDM1, SF3B2, DAZAP1, RPS15, SRFBP1, ENO1, TNS1, NOP2, NOP53, CDC42EP4, ALKBH5, NDUFV3, HLTF, ELAVL1, SARNP, TRA2B, LAS1L, HNRNPR, PURB, ZYX, DARS1, TBL2, YTHDC2, ZC3H15, RPL15, MTHFSD, DDX17, UTP4, KRI1, PABPC1, HADHB, NOL6, GPATCH4, CCAR1, RBM15, S100A16, PCBP3, HNRNPH3, HSP90AA1, BOP1, PDIA3, HNRNPLL, SPOUT1, CSRP1, ACAA2, FKBP3, RPS2, PHF6, POLRMT, RPL19, SND1, BMS1, SF3B1, PSIP1, MBNL3, EXOSC9, UTP20, NPM1, SSRP1, PATL1, RRS1, ATXN2, MRPS28, RPL21, SNU13, GSPT1, CNBP, RBM39, ADD1, NCBP3, FASTKD4, UBE2L3, RPS4X, EIF2S2, RPS20, DHX36, SF3A3, DDX28, NSUN2, NUSAP1, NONO, MRM3, DBR1, MEX3D, NMD3, SNRPD1, ACTN4, RACK1, RDX, STAU2, DDX52, POLR2B, EIF4G1, CASC3, RBM47, CTNNA1, IGF2BP1, ZCCHC9, AATF, CNOT1, PPIG, DHX33, G3BP1, CANX, EIF3G, NOP56, CHD3, DDX55, TARDBP, HNRNPA0, ATXN2L, SF3B4, RBM15B, AKAP8L, CSDE1, RPS5, ARL6IP4, LRP1, YWHAG, CHD2, DAP3, PCSK9, ASS1, RPP25, BICC1, HNRNPAB, ABT1, ATP5F1A, RPL31, UTP15, TPT1, NHP2, ERI3, TENT5A, EIF4G2, MRPL27, STXBP1, HNRNPH2, CCDC9, TRNAU1AP, TWF2, RPS12, NAA15, RPS27A, POP1, NVL, SEC23IP, DZIP3, GAR1, PSMC1, MTPAP, EXOSC10, ZC3H10, GNL3, FUS, HUWE1, LARP4B, ZCCHC8, SNIP1, C14orf93, MEPCE, RBM26, HSP90AB1, EZR, TRUB2, HSPD1, TFB1M, DDX5, YBX3, EIF4A3, ZNF106, EEF2, RBM22, PARN, SRRM2, PARP12, RAN, MRPL32, HNRNPUL2, CAST, NXF1, DHX9, ARHGEF1, TOP1, BCLAF1, MTIF2, CCDC86, CPSF7, RPL27, MRPL42, UTP14A, ELAVL2, HNRNPK, CCDC47, RBM4, NOL12, ELAC2, FKBP4, MRPL13, PABPN1, SURF6, CDC40, RPS28, NQO1, DNTTIP2, SMNDC1, POU5F1, SRPK2, RAVER1, NOSIP, SPEN, RPS9, PDIA4, TRIM56, RPL10A, REXO4, DYNC1H1, DDX18, PUM3, TCF20, KMT2C, SNRNP200, RTRAF, SRP19, UCHL5, METAP2, RBM34, RRP9, EIF3H, RCC1L, DDX3X, MRPS24, YBX1, APOBEC3C, TRMT6, MTDH, NIP7, PCBP2, FAM120C, RPS7, RRP7A, API5, U2AF2, HSPA8, MSI2, LRRC59, FXR1, PPIA, PRPF38B, FASTKD2, HNRNPA3, SLBP, TFAM, DDX24, DNAJC21, AHNAK, ZNF638, RBM27, FNDC3B, KNOP1, SNTB2, MRPL3, ZC3HAV1, IGF2BP2, XRN1, FDPS, LLPH, XIRP1, SLC16A3, PPIE, MRPS30, AGO2, MDH2, MECP2, RBM7, KRR1, C4BPA, RTF1, NUFIP2, CIRBP, DDX41, DKC1, GOLGB1, CHLSN, EDF1, BYSL, IMP3, FAM120A, MRPS23, SAFB2, MRPL41, NSUN5, GNL2, NLRP11, CSTF2, MRPS31, KRT18, NOL11, DEK, NPM3, ZC3H7A, RPL24, PSMD4, NUCLEOLIN, RPL28, FNDC3A, CCDC9B, PUS7, GRSF1, NOL10, LRPPRC, CRKL, NME1, SECISBP2L, G3BP2, HSPA9, SUPV3L1, XPO5, YTHDC1, PLEC, RPL35, MTREX, DCD, HNRNPL, ISG20L2, FMR1, ZNF622, RPL13, ZC3H7B, PTBP2, ATP5F1C, ANKRD17, RBM6, CISD2, PUM2, RPL23, LARP4, H1-5, RPL14, LSM4, SSBP1, ZC3H18, HNRNPA1, PPIL4, RPL18A, GFM1, RAVER2, PTBP1, SRP14, CAPRIN1, BTF3, SLC25A5, XRCC6, DCAF13, CSTB, YTHDF2, NAP1L4, MATR3, EIF3L, RPL7, PRPF8, TPR, ZCCHC17, ZCCHC7, TCOF1, ABCF1, SAMSN1, RPL30, PCBP4, ADK, UTP3, DDX51, TOP3B, PUM1, RRP8, SYNCRIP, NOC2L, LGALS1, PEG10, RCC2, MKRN1, AGO3, LARP7, ERAL1, FASN, HMGB2, RRP12, HNRNPD, PTRH1, MRPS7, KTN1, SRPRA, WDR6, EIF4A2, SUMO1, FUBP1, YWHAZ, RRP1, SBDS, PRPF31, NGRN, RSL1D1, SECISBP2, THUMPD1, IFIT2, LUC7L2, NAT10, RPS24, GRB2, PDCD11, LTA4H, NELFE, YWHAE, FAM32A, PKN2, ZC3H4, EIF4B, HDLBP, RPL7L1, FASTKD3, LYAR, FSCN1, TUFM, UBA1, FLNA, UNK, TRAP1, CCAR2, WDR3, RTN4, SF3A2, SUCLG1, ALDH6A1, ARCN1, RNPS1, ZFP36, H1-0, SERBP1, EFTUD2, USP36, SORBS2, ILF2, NOL8, SRP72, RBMX2, RPUSD3, RBM33, CFAP65, PPRC1, DHX15, COL14A1, TIA1, NGDN, SCG3, MRPL45, H1-2, ESRP2, TENT4B, MBNL1, ILF3, NCBP2, ZNF598, GTPBP10, NOC3L, MAZ, RBM19, RPLP0, EIF2S1, GTF2E2, PCBP1, FUBP3, DSP, CORO1A, DUT, CALR, STIP1, LGALS3, MRPL39, HERC5, OASL, DHX8, RPS19BP1, BZW1, EEF1A1, TRMT2A, RPL6, RBM25, SUPT16H, RPS3, ISY1, NSA2, U2AF1, HNRNPH1, RPS3A, RPL29, TXN, HSPA1B, TSR1, ACIN1, RPL36, HNRNPC, AQR, MRTO4, RPL4, RIMS1, DDX49, SNRPD2, SUB1, MRM1, RPN1, RPS15A, ALDH18A1, HEATR1, RPUSD4, POLR1G, MEX3C, RPS11, NOC4L, TES, SLC3A2, GRN, TCERG1, RBM12, SSB, ZC3H11A, RC3H1, CAVIN1, CPEB4, HSPE1, DNAJC2, KHDRBS1, MKI67, SRRT, SART3, SNRNP70, UTP23, CCT6A, C11orf68, BCCIP, RPGR, HDGF, ETF1, C1orf52, SFPQ, HSPB1, EIF4A1, RPS8, CCT4, FRG1, NKRF, CSTF1, ZC3H14, YARS1, TFRC, FTSJ3, MARK2, RBMS2, SRP54, RPF2, TBL3, SPATS2L, PABPC4, GEMIN5, ZNFX1, DDX6, GTPBP4, HMGB1, RBM38, CLK3, RBM14, IGF2BP3, BRIX1, SPATS2, POLDIP3, SNRPG, RBM10, GLRX3, MRPL28, DCN, RBMS1, P4HB, APEH, BUD13, ZCCHC3, UTP18, RPS26, PTCD1, PWP2, EBNA1BP2, CKAP4, SRP68, MRPL43, PHF5A, RBM28, HNRNPU, MRPL1, PEBP1, ESF1, PSPC1, DDX31, EIF3A, NFX1, NOP58, PPHLN1, TAF15, DDX56, PPIB, NOP14, RBM45, MFAP1, EIF5B, UBFD1, DUSP11, SUPT6H, ZCRB1, CLNS1A, EIF4H, ZNF326, TRMT1, UTP11, RRP1B, SEC61B, DHX16, NUDT21, NOL7, HELZ, C1orf35, CCDC124, TDRD3, CEBPZ, TIAL1, RPL13A, THRAP3, MBNL2, EIF3D, WDR75, MAK16, PURA, RPL3, RC3H2, TPD52L2, MRPL15, ELAPOR1, DHX30, TRIM25, NAA38, PRPF6, ZRANB2, ZFC3H1, HNRNPDL, RPS21, PPAN, CPNE3, DDX50, DDX10, S100A4, URB1, SUPT5H, PRR3, DMGDH, SAMD4A, HNRNPF, MRPL4, CCDC137, H4C8, TNRC6B, RPS10, UBE2I, RPUSD2, RPL32, FIP1L1, SEC63, STRAP, ZMAT3, TNPO1, DDX27, ANXA2, DHX57, TRA2A, RPL7A, GTPBP1, MRPS15, ZFR, REPIN1, RPS6, HTATSF1, LSM2, MOV10, GTF2F1, SF1, TRIP6, ADARB2, EIF3C, YTHDF1, FCF1, CPEB3, PRDX1, DDX21, CSTF2T, EIF4G3, MRPS11, SF3A1, RPL35A, CCDC59, SNRNP40, SART1, RTCB, CPSF6, UPF3B, RALY, SLTM
Column: gb-2014-15-1-r14-S2.xlsx-RBP-Cancer-id
Caption: all 16 human tissues for which expression data are available from the Human BodyMap **2**  Additional file 2: Table S1Expression values for transcripts from HBM data for RBPs, lncRNAs, miRNAs and transcription factors. The statistical analysis compares the expression levels of RBPs and TFs for various tissues. Included are log-fold changes in expression levels for RBPs across nine cancers and P values from t-tests comparing tumor and tumor-matched normal cancer samples. Additionally the statistical significance for interaction and expression/variation classifications are shown  Click here for file

Genes (30): HNRNPH2, MECP2, FLNA, RPL10, NKRF, UBA1, RPS4X, GNL3L, FAM120C, PHF6, GSPT2, LAS1L, RBM3, NONO, RBMX2, HUWE1, MBNL3, UPF3B, DKC1, RPGR, CSTF2, DDX3X, UTP14A, RBMX, SLC25A5, RBM10, EIF1AX, MEX3C, FMR1, HTATSF1
Column: gb-2014-15-1-r14-S4.xlsx-SUR-RBPs-Input
Caption: termed SUR RBPs (Figure 3). Table 1 lists these 31 SUR RBPs (Additional file **4**)  Additional file 4: Table S2Strongly upregulated RNA-binding proteins (SUR RBPs), including functional description, currently annotated disease associations and additional database identifiers  Click here for file

Genes (31): SLC25A5, RBMX, FAM120C, RPS4X, RBMX2, UBA1, DDX3X, NKRF, UTP14A, MECP2, RPGR, RPL15, PHF6, MEX3C, LAS1L, MBNL3, DKC1, CSTF2, UPF3B, RBM10, GNL3L, HTATSF1, FLNA, NONO, GSPT2, HUWE1, HNRNPH2, FMR1, EIF1AX, RBM3, RPL10
Column: gb-2014-15-1-r14-S4.xlsx-SUR-RBPs-Gene_Symbol; gb-2014-15-1-r14-S4.xlsx-SUR-RBPs-Ensembl_ID

Paper: PMC4053825
